Paper: PMC6752737
Source: Rummagene, which extracts columns of genes from supplementary tables. Genes are given as human symbols even where the study used another organism, and not in the table's order.

Column: NIHMS1539604-supplement-2.xlsx-CELF2_dependent_IR-GENE_NAME
Caption: protein directly regulates IR and APA in the CELF2 3′ UTR (Figures 1E and **S1**)
Genes (37): ACBD4, AEBP2, AIF1, ASNS, CALM2, CARD8, CELF2, CMC2, COASY, CPSF4, CREBZF, CWC25, CYP4V2, DICER1, FSD1, GAL3ST4, KLC1, LRRC57, MED23, MKNK2, NUBP2, PDCD2, PRPF39, RTL9, SEPTIN6, SFT2D1, SLC35E2B, SLC39A1, SNRPA1, SPINDOC, SSR2, TDRKH, TIAL1, YBX1, YBX2, ZNF558, ZNF84

Column: NIHMS1539604-supplement-4.xlsx-Gene_Expression-Unnamed_1
Caption: stimulation and depletion of CELF2 also exhibit large changes in mRNA abundance (Figure 7A; **Table S3A**)
Genes (81): AP3B2, APOBEC3F, B4GALNT3, BCLAF1, BMP1, CAMTA1, CDADC1, CDCA3, CHURC1-FNTB, CPEB1, CSF1, ENDOV, FNTB, FSBP, GCNA, GRAMD1C, GSTM4, HAPLN3, HEMK2, HSPA4L, HUS1, HYLS1, IER3, IGFLR1, IGSF3, IRX3, KANK3, KCTD17, KMT5B, LOC391322, LPP, LRCH4, LRRC45, LTN1, MAN1A1, MAN2A1, MIX23, MXD4, MYO1C, NOL3, NPAS2, NSD2, NSD3, NUDT7, OSGEPL1, PAIP2B, PANK1, PCNX2, PLEKHO2, PNPO, POPDC1, PRDM8, RANBP6, RBFOX2, RCCD1, RINT1, SCAPER, SKIC3, SLC16A4, SLC19A1, SLC29A2, SLC2A3, SLC30A1, SLC35E2B, SLC66A2, SLX4, SNRK, STAG1, THADA, THBS3, TMC8, TMEM201, TNKS, TNPO1, TRIM46, TSEN2, USP54, ZC3HC1, ZNF484, ZNF789, ZNF814

Column: NIHMS1539604-supplement-4.xlsx-Proteomic_analysis-Table_S3b_Mass_Spec_detection_of_proteins_encoded_by_genes_that_undergo_stimulation-induced_APA_in_Jurkat_cells_related_to_Figure_7
Caption: stimulation and depletion of CELF2 also exhibit large changes in mRNA abundance (Figure 7A; **Table S3A**)
Genes (22): BCLAF1, FNTB, HSPA4L, KMT5B, LPP, LRCH4, LSS, MAN2A1, NEDD4, NSD2, NSD3, PNPO, RBFOX2, RINT1, SCAPER, SKIC3, SLC2A3, STAG1, TMEM201, TNPO1, TSEN2, ZC3HC1
